Paper: PMC4636304
Source: Rummagene, which extracts columns of genes from supplementary tables. Genes are given as human symbols even where the study used another organism, and not in the table's order.

Column: pone.0142421.s003.docx-0-Unnamed_0
Caption: HG or CA+HG conditions. (Numerical values of FC and P values are presented in **S1 Table**)  Numerical values of the expression analysis of the differentially modulated genes.(DOCX)  Click here for additional data file
Genes (50): BCL10, BTRC, CARD11, CASP1, CASP8, CFLAR, CHUK, CSNK2A2, EGF, EGR1, ELK1, FADD, FOS, GSK3B, HDAC1, HSPB1, IKBKE, JUN, MALT1, MAP2K3, MAP2K4, MAP3K3, MAP3K8, MAPK14, MAPK8, MAVS, MYD88, NFKB1, NKRF, NOD2, RAF1, REL, RIPK1, SNIP1, STAT1, TAB2, TBK1, TICAM1, TICAM2, TIFA, TNFAIP3, TNIP2, TP53, TRADD, TRAF3, TRAF3IP2, TRAF5, UBE2V1, XIAP, ZAP70
